Gene lists read by software from the paper's tables and supplementary files (Rummagene). Names were converted to human gene symbols, whatever the organism studied; row order is not kept.

Genes (6): COL12A1, COL14A1, COL1A1, COL6A1, DCN, FOS
Column: jcmm0013-1291.nxml--Genes
Caption: Results of relative mRNA expression are shown in **Table 4**  Log2-transformed relative expression data in qPCRFOSDCNCOL1A1COL6A1COL12A1COL14A1

Paper: PMC4496143
